Paper: PMC5469450
Source: Rummagene, which extracts columns of genes from supplementary tables. Genes are given as human symbols even where the study used another organism, and not in the table's order.

Column: pmed.1002314.s001.docx-2-Gene
Caption: clumping is available on the PLINK website (http://zzz.bwh.harvard.edu/plink/clump.shtml), and further information is provided in **S1 Appendix**  Supplementary materials.(DOCX)  Click here for additional data file
Genes (70): ADCY3, AGBL4, ASB4, ATP2A1, BCDIN3D, BDNF, CADM1, CADM2, CCDC171, CLIP1, CREB1, DMXL2, EPB41L4B, ERBB4, ETS2, ETV5, FHIT, FIGN, FOXO3, FTO, FUBP1, GALNT10, GBE1, GNAT2, GNPDA2, GRID1, HHIP, HIF1AN, HIP1, HNF4G, HSD17B12, IFNGR1, ILRUN, INO80E, KCTD15, LINGO2, LMX1B, LRP1B, MAP2K5, MC4R, MTCH2, NAV1, NEGR1, NLRC3, NRXN3, OLFM4, PGPEP1, POC5, PRKN, PTBP2, QPCTL, RABEP1, RALYL, RARB, RASA2, RMC1, RPTOR, SCARB2, SEC16B, SLC39A8, STXBP6, TAL1, TCF7L2, TFAP2B, TLR4, TMEM18, TRIM66, UBE2E3, USP37, ZFP64
